Paper: PMC11537572
Gene lists read by software from the paper's tables and supplementary files (Rummagene). Names were converted to human gene symbols, whatever the organism studied; row order is not kept.

Column: medi-103-e40136-s001.xlsx-Supplementary_Table_5-Supplementary_Table_5_Risk_Score_Calculation_Based_on_21-Gene_Prognostic_Model; medi-103-e40136-s001.xlsx-Supplementary_Table_5-Unnamed_2
Genes (21): AFF4, APC, ATRX, BLTP1, CCNT1, CLOCK, CREB1, DENND4C, GCC2, HECTD1, LTN1, NEMF, PIK3C2A, PREPL, SMARCAD1, SRFBP1, TMEM184C, USP37, USP47, WDFY3, ZBTB11
